Paper: PMC6310041
Gene lists read by software from the paper's tables and supplementary files (Rummagene). Names were converted to human gene symbols, whatever the organism studied; row order is not kept.

Column: v1.xml-Table_1-Gene
Genes (6): FCGR3A, GATA2, GINS1, IRF8, MCM4, RTEL1

Column: v1.xml-Table_2-Gene
Genes (55): ADA, AK2, B2M, BLM, BLOC1S6, CASP8, CD40LG, CORO1A, CRKL, CTLA4, CTSC, DKC1, DOCK2, DOCK8, ELANE, FERMT3, IKBKB, IKBKG, IL21R, IL2RA, IL2RG, ITGB2, ITK, JAK3, LYST, MAGT1, MAP3K14, MTHFD1, MYH9, NFAT5, NFKB1, NFKB2, ORAI1, PIK3R1, PLCG2, POLE2, PRF1, PRKCD, PTEN, RAB27A, RASGRP1, SH2D1A, SPINK5, STAT3, STAT5B, STIM1, STX11, STXBP2, TAP1, TAP2, UNC13D, WAS, WIPF1, XIAP, ZBTB24
